Paper: PMC3414272
Source: Rummagene, which extracts columns of genes from supplementary tables. Genes are given as human symbols even where the study used another organism, and not in the table's order.

Column: e-68-o2334.nxml--Unnamed_0
Genes (5): C7 C3 SUPT20H C4A C12orf57
